Paper: PMC11305298
Gene lists read by software from the paper's tables and supplementary files (Rummagene). Names were converted to human gene symbols, whatever the organism studied; row order is not kept.

Column: main.nxml-Table_5-Gene_Name
Genes (117): AREG, CXCL1, C1QTNF3, RORC, HBEGF, CD4, IL27, HMGB3, LAMP3, IL19, CD8A, IL36B, IL23R, MX1, TBX21, CD1A, CARD14, IFNA1, LCE3E, IL17RA, IL12A, ITGAE, KRT18, IFI44L, IL12RB2, HMMR, ME1, IL36RN, KLK8, TNF, IL12RB1, IL21, IL22RA1, GPX3, CD207, KLRB1, HLA-DQA1, IL17F, IRF7, CALML5, FGF9, CXCL10, S100A12, IL10, IFI27L2, S100P, CCL4, RPLP0, SPRR2G, IL33, PMCH, IFI27, DEFB4A, CDON, IL36G, ISG15, TRIM22, CSF2, TGFA, IL23A, S100A7, IL17A, IL17RE, ADAM10, KRT33A, MX2, LCE3D, EBI3, IL20, KRTAP4-4, IL6, WFDC12, CCR6, SELPLG, IL17C, S100A7A, CD274, PRKCQ, CXCR2, CCL22, TFRC, CCL5, KRT16, ELANE, IRF9, APOC1, GATA3, FOXP3, PDCD11, KRT73, IL36A, LCE3B, IL22, CAMP, IFI44, GAPDH, IL36R, LCE3A, TF, LCE3C, IL27RA, PLA2G2A, IFNG, IL17RC, IKBKE, IFIT1, S100A8, CEBPD, HBB, CCL20, IL22RA2, CD69, IL1B, PCOLCE2, CARHSP1, CXCR1, CTLA4

Column: main.nxml-Table_6-Gene_Name
Genes (12): IL22, IL17F, IL23R, CXCL10, S100A7A, IL17A, TNF, IFNG, DEFB4A, IL23A, EBI3, IL12A
